Source: Rummagene, which extracts columns of genes from supplementary tables. Genes are given as human symbols even where the study used another organism, and not in the table's order.

Genes (442): ABHD14B, ABI2, ABI3, ABL2, ABTB3, ACADS, ACAP1, ACO1, ACTN2, ACY1, ACYP1, ADA, ADCY2, ADM, ADSS1, AK2, AK5, AKAP7, AKR1C3, ALDH1A1, ALDOC, ALG13, AMZ2, ANK3, AP1M2, APBB2, APOBEC3C, ARF3, ARFGAP3, ARHGAP4, ARRDC1, ASAP2, ASAP3, ATF2, ATG4C, ATRIP, BCAM, BIRC2, BKGD, BLTP3B, BNIP3L, BOD1, BPGM, BUB1B, C1orf116, C6orf132, CAB39L, CALB1, CALB2, CAPG, CARMIL2, CBFA2T3, CBR1, CCDC28B, CCDC88A, CCDC91, CCM2, CCN1, CCP110, CD2AP, CD9, CDC25B, CDC42EP1, CDCA3, CDH1, CDK15, CDK18, CDKN1C, CEBPB, CEP170B, CGN, CGNL1, CGREF1, CHCHD4, CHCHD6, CHCHD7, CKMT1B, CLDN10, CLDN3, CLDN7, CLIP2, CLSTN1, CLYBL, CMBL, CMC2, CMTM6, CNOT4, CNOT6L, COA1, COBL, COL9A1, CORO2A, COX16, CPZ, CRACD, CRYBB1, CRYBG1, CRYL1, CRYM, CTH, CUEDC2, CUX1, CYFIP2, CYP4X1, DCAF10, DCUN1D1, DDB2, DDHD2, DEPTOR, DERPC, DHPS, DHRS11, DMKN, DNPH1, DOCK2, DOCK9, DPPA4, DTD1, DTD2, DTNB, DUT, DZIP3, ECHDC3, EIF2AK1, EIF4EBP1, ELMO3, EML3, EPB41L3, EPB41L4B, ERCC1, ESRP2, EXO1, FABP6, FADS3, FAH, FAM114A1, FAM117A, FBP1, FBRSL1, FBXO17, FBXO22, FGD6, FHIP1A, FHOD1, FKBP1B, FKBP4, FN3K, FUOM, GAB1, GAL, GALT, GCAT, GFER, GLRX, GLTP, GMPR2, GOLGA6C, GPBP1, GPBP1L1, GPN1, GRTP1, HAPLN3, HAUS8, HAX1, HDAC4, HDAC7, HLTF, HPCAL4, HSBP1, HSPA2, HSPA4L, HSPB1, HYCC1, ICA1, IDO1, IFT52, IFT81, IGSF3, IGSF8, IQSEC2, IRF2, IRF6, IRS1, IRX2, ITFG2, IVNS1ABP, JMJD1C, JMJD7, KATNBL1, KCTD12, KCTD3, KIAA1191, KIF21B, KIF5A, KLF13, KLRG2, KYAT1, LAD1, LAMA5, LCK, LDB2, LDHAL6B, LEFTY1, LGALS8, LHPP, LIN7C, LMO7, LRATD2, LRRC20, LRRC58, LRRC75A, LRRFIP1, LTBP1, MACC1, MACF1, MACROD1, MAGEA4, MAP3K21, MAP7, MAPK13, MAPK6, MAPK8IP3, MAPKAPK5, MARCHF7, MAT1A, MCRIP2, METTL3, MGMT, MID1IP1, MIEF1, MIEN1, MIF4GD, MINK1, MLF1, MMP15, MMP25, MPPE1, MTAP, MTMR7, MVB12A, MYLK, MYO1D, NAA80, NBR1, NEK2, NEU3, NEXN, NFKB2, NHERF2, NHSL1, NINJ1, NLGN1, NLGN4X, NMU, NPTX1, NRK, NTS, NUDT12, NUDT7, OBI1, OGDHL, OMA1, PACSIN3, PAK1, PALB2, PALD1, PALM3, PARL, PARVB, PAWR, PCOLCE, PDE5A, PDLIM1, PDRG1, PDZRN3, PEAK1, PEX7, PHYH, PIK3CB, PIK3R2, PKN3, PKP3, PLCG2, PLEKHG4, PLPPR3, POMP, PPAT, PPIP5K1, PPM1E, PPM1H, PPM1J, PPP1R14B, PPP6R2, PREP, PRKCQ, PROSER2, PRSS8, PSMB8, PSMB9, PSMG4, PSPH, PSRC1, PTER, PTGR2, PTPN6, PYCARD, PYGL, R3HDM1, R3HDM2, RAB11FIP1, RAB11FIP4, RAB11FIP5, RANGRF, RAP1GAP2, RAPGEF2, RARG, RARRES2, RASD1, RASSF3, RCCD1, REPIN1, REPS2, RFX5, RGL3, RILPL1, RIMS3, RIMS4, RNF10, RNF114, RNF169, ROGDI, RPS27L, RPS5, RRAS, RRM2B, RTN2, RUSF1, S100A7, SACK1B, SACK1F, SAPCD2, SARDH, SASS6, SATB1, SCAI, SCRN2, SECISBP2, SENP7, SEPHS1, SEPTIN3, SEPTIN6, SERPINB6, SERPINF1, SFRP1, SGPP1, SGTB, SH2D4A, SH3GL2, SH3GL3, SHANK2, SHC1, SHKBP1, SHROOM3, SIRT2, SKIL, SLC7A3, SMIM19, SNCG, SNURF, SORBS2, SORD, SOX3, SPATS2L, SPINDOC, STON1, STX10, STX16, STX1B, STX6, SUPT20H, TAF3, TATDN3, TBC1D1, TBC1D22A, TBC1D5, TCF7L1, TDRP, TERF1, TESMIN, THTPA, TIMM8B, TKT, TLE5, TMCO4, TMEM126B, TNFRSF10B, TNRC6C, TPD52, TRIM68, TRIP10, TRPC4AP, TSEN15, TSSC4, TTC33, TTC39C, TTC9, TUBE1, TWF1, UBE2F, UBE2G1, UEVLD, UIMC1, UPF3A, URI1, USHBP1, USP42, UXT, VAMP4, VAMP8, WASF2, WASHC2C, WNK2, WWC2, WWP1, YBX2, YBX3, ZBTB3, ZC3H10, ZFC3H1, ZFP62, ZFYVE19, ZMAT4, ZNF143, ZNF146, ZNF185, ZNF451, ZNF511, ZNF691, ZNF787, ZNHIT3, ZNRD2, ZSCAN10
Column: Supp_TableS2.xlsx-Supplementary_Table_2-Unnamed_4
Caption: on collagen+MFGE8. A list of the 444 proteins in cluster 1 is shown in **Supplementary Table S2**  Supplemental data

Genes (648): AATF, ABCA1, ABCB10, ABCC10, ABCD1, ABCF1, ACP2, ACVR2A, ACVR2B, ADAM17, ADCY6, ADGRG2, ADGRL2, AEN, AFF4, AHNAK, ALCAM, ALPL, AMOTL2, ANK2, ANKRD11, ANOS1, ANP32A, ANP32B, ANP32E, ANXA1, ANXA3, ANXA5, APBA2, APLP2, ARG2, ARGLU1, ARHGAP28, ARK2N, ARL6IP1, ARL6IP4, ARMCX1, ARMCX3, ARSB, ARSK, ASAH1, ATAD3B, ATG9A, ATP13A3, ATP1B1, ATP1B3, ATP6AP1, ATP6V0A1, ATP9A, ATRN, ATRX, B3GALNT1, B3GALT6, B3GLCT, B3GNT2, B4GALT4, BAZ2B, BCL2, BCLAF1, BRF2, BRMS1, BRMS1L, BSG, BST2, BTRC, C1GALT1C1, C2CD4C, C5orf15, C6orf120, CA2, CACNA2D1, CACNA2D2, CACNB3, CACNB4, CACTIN, CADM1, CALR, CAMK1, CAPN6, CAPN7, CBX5, CCDC126, CCDC90B, CCNL1, CCNL2, CD276, CD320, CD44, CD46, CD47, CD63, CD99L2, CDC50A, CDCP1, CDH2, CDH6, CDK11A, CDK4, CEMIP2, CENPB, CENPVL1, CEP76, CFDP1, CHD1, CHD2, CHKA, CHST12, CHST2, CHST6, CHST7, CHSY1, CIRSR, CLASRP, CLCN6, CLCN7, CLK1, CLK2, CLK4, CLN3, CLN5, CLPTM1L, CLU, CNPY3, CNPY4, CNTFR, CNTNAP3, COL12A1, COL6A2, COLGALT2, CPD, CPE, CPNE4, CPVL, CRABP2, CRB2, CRB3, CREG1, CRELD2, CSMD2, CTDNEP1, CTR9, CWC22, CXXC1, CYP2U1, DAPK1, DBF4, DDX10, DDX46, DEK, DES, DIPK2A, DKC1, DLK1, DMD, DMWD, DNAJC3, DNLZ, DPP7, DPY19L3, DPY19L4, DPYSL5, DRAXIN, DUSP11, ECE1, EFNA5, EIF2AK3, EMC10, ENC1, ENPP1, ENPP4, ENTPD4, EPB41L1, EPHA2, EPM2AIP1, ERBB2, ERICH1, ESCO2, EXT1, FABP7, FAM111B, FAM133B, FAM174B, FAM234A, FAM234B, FANCD2, FASTKD3, FBLN1, FBXL3, FGF2, FGFR1, FIGNL2, FKBP10, FKBP14, FLRT3, FOXK1, FOXP1, FOXRED2, FRZB, FSTL1, FUT8, GABRA3, GAL3ST3, GAP43, GBA1, GGH, GJC1, GLI3, GLS, GNL2, GNPTG, GNS, GOLIM4, GOLM1, GOLM2, GOPC, GPAM, GPATCH4, GPC3, GPC4, GPR107, GPR143, GPR180, GREB1L, GRN, GRPEL2, GTF2F1, GTPBP3, GTPBP8, GXYLT1, H1-0, HAPLN1, HAS3, HDAC2, HDAC6, HDGFL2, HDGFL3, HECTD2, HEXB, HM13, HMGA1, HMGA2, HMGB1, HMGB2, HNRNPC, HS6ST2, HSPA13, HTATSF1, HYOU1, ID3, IFI16, IFI30, IFNGR1, IFRD1, IFT54, IGF1R, IKBIP, IL17RD, INA, INSR, IRAK1, IRX1, ITGA1, ITGA5, ITGAV, ITGB1, IWS1, JAG1, JAM3, JMJD6, JUN, KAT7, KCNN2, KCTD1, KDR, KLHDC4, KLHL15, KLHL4, KRT73, LAMA1, LAMB1, LAMC1, LAMP1, LAMP2, LDLR, LEO1, LGALS3BP, LGI1, LHX5, LIPA, LIPT1, LMBRD1, LMF2, LNPEP, LPAR2, LRAT, LRP1, LRP2, LRP4, LRPAP1, LRR1, LSAMP, LUC7L, LUC7L3, LZTS1, M6PR, MACROH2A2, MAK16, MAN2A2, MANBA, MAP2, MATR3, MBOAT2, MBTPS1, MCAM, MCC, MCF2L, MCOLN1, MCUR1, MESD, MEST, METTL6, METTL8, MFAP1, MFAP2, MFGE8, MIPOL1, MMAB, MPZL1, MSL2, MSX2, MTERF4, MTTP, MXRA8, MYOF, NAB2, NADK2, NAGA, NAV2, NCAM1, NCBP3, NCEH1, NCOA6, NCSTN, NDN, NDST1, NEBL, NECTIN1, NEFL, NEFM, NEMP1, NES, NEU1, NGFR, NHLRC3, NKAP, NME6, NOLC1, NOMO2, NOP58, NPC1, NPHP3, NPTN, NR6A1, NRDE2, NRP2, NUAK2, NUCB1, NUCKS1, ODAD2, OGFOD3, OSTM1, OTX1, PAF1, PALLD, PAMR1, PANX1, PAX3, PC, PCDH11X, PCDHGB6, PCLAF, PCNT, PDE3A, PDP1, PDSS1, PHC2, PHF14, PIGG, PIGQ, PIM1, PKD2, PKDCC, PLAU, PLD3, PLIN2, PLPP1, PLXDC2, PMEL, PMM1, PNN, PODXL, PODXL2, POFUT2, POFUT3, POFUT4, POGLUT1, POGLUT3, POLE3, POLR3G, POMK, POMT1, PPIG, PPIL4, PPP1R17, PPP1R1B, PPP1R9B, PRAG1, PRCP, PREX1, PREX2, PRKAR1B, PROCR, PRODH, PRP4K, PRPF38A, PRPF38B, PRPF40B, PRTG, PSAP, PSIP1, PSMD7, PTCD1, PTPRA, PTPRJ, PTPRZ1, PUSL1, QSOX2, RAD1, RANBP6, RBBP6, RBL1, RBM3, RBMX2, REX1BD, RHOB, RIOK1, RNF121, RNPS1, ROR1, ROR2, RPUSD4, RRP15, RSRC1, RTF1, SACK1H, SACS, SCAPER, SCARB1, SCARB2, SCD, SCYL3, SDC2, SDC4, SDF4, SDHAF3, SEC14L1, SEC62, SEC63, SEL1L, SEL1L3, SEMA3A, SEMA5B, SERINC1, SERPINB9, SERPINE1, SERPING1, SERPINH1, SESN3, SESTD1, SET, SETD1A, SETSIP, SEZ6L2, SGSH, SH3BP4, SIDT2, SIK2, SKP2, SLC11A2, SLC12A2, SLC12A6, SLC12A9, SLC19A1, SLC1A5, SLC25A29, SLC26A11, SLC26A6, SLC29A1, SLC2A1, SLC2A13, SLC2A3, SLC30A1, SLC30A7, SLC31A1, SLC38A1, SLC38A12, SLC38A7, SLC39A14, SLC39A7, SLC39A9, SLC44A2, SLC49A4, SLC4A2, SLC5A6, SLC6A6, SLC6A9, SLC7A1, SLC7A11, SLC9A6, SLF2, SMARCA2, SMARCA4, SMC6, SMPD2, SMPDL3B, SNRNP27, SNRNP48, SOAT1, SORL1, SOX9, SPHK2, SPON1, SPP1, SPPL2A, SPPL2B, SPRY4, SPTBN2, SRSF1, SRSF12, SRSF2, SRSF4, SRSF5, SRSF6, SRSF7, SSR1, ST6GAL1, ST7, STOM, STON2, STRA6, SUB1, SUCO, SUMF1, SUPT5H, SV2A, SYPL1, SYT11, TAF1, TAPT1, TBC1D23, TCEAL5, TCTN3, TDG, TFAP2A, TFB2M, TGFB1, TGOLN2, THEM4, THRAP3, THY1, TIMP1, TM2D1, TMED1, TMEFF1, TMEM106B, TMEM109, TMEM121B, TMEM123, TMEM131, TMEM181, TMEM201, TMEM39B, TMEM67, TMEM87A, TMEM9, TMX3, TNC, TNS3, TOP1, TOR1A, TOR1B, TPBG, TPCN1, TPP1, TPST1, TPST2, TRA2A, TRA2B, TRAM2, TRMT61B, TRMU, TRPM7, TSKU, TSPAN6, TTC13, TTC17, TTC21B, TTYH1, TTYH3, TUBA1A, TUBB2A, TWNK, TWSG1, TXNDC15, TXNDC16, TYRO3, TYW1, UBTF, UBXN8, UPF2, UPF3B, USP33, UST, UXS1, VAT1L, VCAN, VDAC3, VGF, VIM, VWA1, WDFY3, WDR19, WDR35, WDR73, WEE1, WLS, WNT8B, WWOX, YTHDC1, ZBTB40, ZBTB43, ZC3H18, ZCCHC17, ZDHHC21, ZNF428, ZNFX1, ZRANB2, ZRSR2
Column: Supp_TableS3.xlsx-Supplementary_Table_3-Unnamed_4
Caption: on iMatrix-511. A list of the 649 proteins in cluster 2 is shown in **Supplementary Table S3**  Supplemental data

Paper: PMC9700348
